Paper: PMC4149353 (part 7 of 7)
Gene lists read by software from the paper's tables and supplementary files (Rummagene). Names were converted to human gene symbols, whatever the organism studied; row order is not kept.

Column: pone.0102909.s006.xlsx-Cortex_PD_UP-Unnamed_1
Caption: and topologically significant genes populating the key pathways can be found in Tables S5, **S6**  DEGs on Key Pathways. (XLSX)  Click here for additional data file
Genes (177): ACTG2 ACTN1 ADCY2 ADCY9 ADCYAP1 ADORA2A ANGPT2 APC ARHGAP26 ARHGAP32 ARHGDIG ARHGEF3 BAIAP2 BMP4 CACNA1C CACNA1H CAMK1 CAMK2A CAMK2B CAMK2D CAMKK2 CAMTA2 CCL2 CCL4 CDC42EP3 CDK5R1 CDK5R2 CHGA CHRM1 CHRM3 CHRM5 CISH CLTB CXCL6 CYFIP2 DAAM1 DBH DIAPH1 DLG2 DLG4 DNM1 ECT2 EFNB3 EIF2AK2 ELK1 ENC1 EPHA5 EPHB6 F12 FBXW7 FCER1G FGF17 FGF2 FKBP1A FOSL1 GABRA3 GABRA5 GABRA6 GABRB1 GABRB3 GABRE GABRQ GDF3 GLI2 GNAO1 GNG4 GRIN2B GRK3 GRM1 GSK3B GUCY1B1 H4C2 H4C8 HCK HGF HGFAC HRH2 HRH3 HTR2A HTR2C HYAL2 HYAL3 IL12RB2 IL27RA IL6 IL6ST INS ITGA8 KALRN KCNA5 KCNJ6 KCNMA1 KLHL1 L1CAM LCN2 LINGO1 LPL LRP8 LYVE1 MAP1B MAP2 MAP2K1 MAP4 MAPK13 MAPK7 MEF2C MRAS MYH11 MYH6 MYH7 NCKAP1 NEFL NEUROD1 NOG NPPA NR2F2 NR4A2 OPRK1 OXT OXTR PAK1 PAK3 PAK6 PARD6B PDE1B PDGFB PDGFRA PDYN PIK3R2 PIP5K1C PKIB PLA2G2E PLA2G5 PPP2R5E PPP3CB PPP3R1 PRKCB PRKCE PRKCG PRKG2 PROM1 PTGES PTK2B PTPRR RAPGEF4 RASA2 RGS14 RGS18 RIMS2 RUNDC3A RYR2 SERPINA1 SERPINA3 SERPINA5 SHC3 SLA SLC18A2 SLIT2 SLIT3 SOD2 SPINK5 SRC SYN1 SYP TH THBS1 TLR2 TNFRSF11B TRH TRIO TRPC4 TUBA8 VAV3 VRK3 WNT10B WNT2B WNT3

Column: pone.0102909.s006.xlsx-Striatum_PD_DOWN-Unnamed_1
Caption: and topologically significant genes populating the key pathways can be found in Tables S5, **S6**  DEGs on Key Pathways. (XLSX)  Click here for additional data file
Genes (51): ACTA2 ASS1 CDH5 CFL2 CLDN11 CNP CTNNA3 EDN1 EIF4E ERMN FGFR3 FOS FZD6 GJB1 GNG13 HYAL2 ITGA7 KDR LIMS2 MAG MBP MYC MYH11 MYL5 MYL9 NGFR NKX2-2 NOTCH4 OXTR PDGFA PLAT PLXNB3 PPP1R14A PRKCQ PTGER2 PTK2 RTN4R S1PR3 SELE SOX10 TAGLN TGFB3 TGFBR2 TNC TNS1 TUBB6 VCAM1 VEGFC VWF WIPF1 ZEB2

Column: pone.0102909.s006.xlsx-Striatum_PD_UP-Unnamed_1
Caption: and topologically significant genes populating the key pathways can be found in Tables S5, **S6**  DEGs on Key Pathways. (XLSX)  Click here for additional data file
Genes (158): ADCY5 ADORA2A AKR1C3 AKT3 APP APPL1 ARHGAP26 ARHGAP32 BCL11B BHLHE41 BMAL1 BMPR2 C3AR1 CALM1 CAMK1 CAMK2B CAMK4 CAMKK2 CAPZA2 CBX5 CCND2 CDK5 CHGB CHRM4 COX7C CRY1 CXCR4 CYCS DAGLB DNAJA1 DNAJB6 DOCK11 DRD1 DRD2 EDNRB EIF4A2 EPHA7 EZR FAS FKBP1A FOXG1 FOXO1 GABRA2 GABRA4 GABRA5 GABRB1 GABRB2 GABRB3 GABRD GABRG2 GNG12 GNG3 GRIA1 GRIA3 GUCY1A1 GUCY1B1 H2AZ1 H2BC5 H4C3 HIVEP2 HRH3 HSP90AA1 HSP90B1 HSPA1A HSPA1B HSPA1L HSPA4 HTR2C INA ITGB1BP1 ITPR1 JAK1 KCNK2 KCNMA1 KDM3A KPNA2 KPNA3 KPNA6 KRAS LPL MAP2 MAP2K1 MAPK1 MAPT MYH10 MYO5A NCOA1 NCOR2 NEDD4L NEFH NEFL NEFM NGEF NMT2 NPY NR2E1 NSF NSMAF P2RY1 P2RY12 PCLO PDE1B PDE2A PDPK1 PDYN PENK PIAS1 PIAS2 PIK3CB PIK3R1 PKIA PLCB1 PLCL2 PPARGC1A PPP1CC PPP1R1A PPP2R5C PPP3CA PPP3CB PPP3R1 PRDX6 PRKAR2B PRKCB PRKCZ PRKD1 PTPN5 PTPN7 RAP1A RAP1GAP RASGRP1 RBBP4 RCAN2 RGS10 RGS14 RGS4 RGS7 RORA RPS6KA3 RYR2 RYR3 SCG2 SCN1A SCN2A SH3GL2 SLC16A10 SMURF2 SNAP25 SOX2 SPATA13 SPP1 STIP1 SYT1 TGFBR3 THRB WASF1 XPO1 YWHAB YWHAH

Column: pone.0102909.s006.xlsx-S_Nigra_PD_DOWN-Unnamed_1
Caption: and topologically significant genes populating the key pathways can be found in Tables S5, **S6**  DEGs on Key Pathways. (XLSX)  Click here for additional data file
Genes (169): ACSL6 ACTA2 ACTR10 ADRA2A AGTR1 AKAP12 AMPH ANAPC10 ANAPC13 APC ASL ASS1 BDNF BMPR2 CACNA1E CAPZA2 CCKBR CCL2 CCN1 CD69 CDC27 CDC42 CHGA CHGB CHRM5 CNTN1 CXCL12 CXCL2 CXCL8 CYBB DAAM1 DCTN6 DDC DKK1 DMXL2 DNAJC27 DNM1 DRD2 DSTN DYNC1I1 DYNC1LI1 DYNLL2 DYNLRB2 DYNLT3 EDN1 EDNRA EGR1 EIF4E ENC1 EPHA5 EPHA7 F3 FOS FOXA2 FPR1 FZD3 FZD6 GABRA1 GABRA2 GABRA4 GABRB1 GABRB3 GABRG1 GABRG2 GABRG3 GCLM GMFB GNB5 GNG2 GNG3 GNG4 GPHN GRIN2A GSK3B GUCY1B1 HEY1 HLA-DRB1 HTR2A HTR2C ICAM1 IGF1 IL13RA2 IL1B INA ITPR1 KCNJ6 KIFAP3 KPNA2 KPNA5 MAD2L1 MAPK9 MYC MYL5 NCF2 NEFH NEFL NEFM NR4A2 NRAS NSF NTSR1 OPRK1 OXT P2RY12 PAK3 PAK6 PCLO PDE1A PENK PHKB PIP5K1B PKIB PLCB1 PLCB4 PLPP3 PPP2R3A PRKAA1 PRKAR2B PRKCI PSMA3 PSMA5 PSMC2 PSMD1 PSMD12 PTGS2 PTX3 RAB3A RAB3B RAB3C RAB3GAP1 RAP1GAP RGS4 RGS7 RIMS1 RIMS2 ROBO2 ROCK2 RPH3A SCG2 SDC1 SDC2 SELE SHANK2 SLC18A2 SLC8A1 SLCO1C1 SLIT1 SLIT2 SNAP25 SRD5A1 STAT1 STAT4 STS STXBP1 SYNJ1 SYT1 TH TNFAIP3 TUB TUBA1A TUBA4A TUBB2A TUBB2B TUBB3 TUBB4B UBE2K UBE2N VCAM1 ZW10

Column: pone.0102909.s006.xlsx-S_Nigra_PD_UP-Unnamed_1
Caption: and topologically significant genes populating the key pathways can be found in Tables S5, **S6**  DEGs on Key Pathways. (XLSX)  Click here for additional data file
Genes (158): ABL1 ADCY8 ADORA2A ANGPT2 APOD ARAF ARHGAP9 ATM AXIN1 AZGP1 BMP7 C3 CCT3 CD9 CEBPA CEBPB CEBPD CFD CHD7 CHN2 CP CST3 CTSD CXCR4 DNAJA1 DNAJB1 DNAJB6 DNM2 DUSP1 DVL1 DVL2 ECSIT ELF2 FLNA FLT1 FOXC1 FOXO1 FRAT1 FZD7 FZD9 GAB1 GNG11 GNG7 GREM1 H1-0 H1-10 H1-2 H2AX H2BC21 H2BC5 H4C3 H4C5 H4C8 HDAC1 HDAC7 HMOX1 HNRNPA2B1 HSD11B1 HSPA1A HSPA1B HSPA1L HSPA2 HSPA6 IFIH1 IGFBP5 INSR IRF3 IRF7 JAK1 KAT2A KEAP1 KLF15 KLHL2 LAMP1 LAMP2 LPIN1 LRP5 LY96 MAFF MAFG MAG MAP2K2 MAP3K11 MAP3K3 MAP4 MAP4K2 MAP4K4 MAP4K5 MAPT MIF MKNK2 MRAS NCAM1 NEUROD1 NFATC3 NFKBIA NGFR NKX2-2 NQO1 NR3C2 PAX6 PDGFRB PDK4 PIK3R2 PLD1 PLXNB1 PLXNB3 PYGO2 RACGAP1 RAF1 RALBP1 RALGDS RAP1A RAPGEF3 RAPGEF5 RASGRP3 RASSF1 RELA RFNG RGL2 RPS6 SERPINA3 SERPINA5 SGK1 SH2B1 SHC4 SIRT2 SLC27A1 SORT1 SOX10 SOX8 SPP1 SPRY2 SQSTM1 STIP1 TCF7L2 TF TGFB3 TIAM1 TIE1 TIMP1 TLE2 TLN1 TNFRSF1A TNIP2 TPPP TRAF2 TRAF6 TRIM28 TYK2 UGT8 VEGFB WASF2 XPO1 ZIC1 ZIC2 ZNF202 ZNF488

Column: pone.0102909.s006.xlsx-Cortex_DLB_DOWN-Unnamed_1
Caption: and topologically significant genes populating the key pathways can be found in Tables S5, **S6**  DEGs on Key Pathways. (XLSX)  Click here for additional data file
Genes (413): ABCB1 ABCC8 ACTA2 ACTB ACTC1 ACTG1 ACTG2 ACTN1 ACTR10 ACTR2 ACTR3B ADCY1 ADCY4 ADD2 ADORA2B AGT AK5 AKAP13 ALAS2 ALB ALPL ANGPT1 ANXA1 APEX1 ARHGAP32 ARHGEF3 ARPC1A ARPC1B ARPC2 ASS1 ATP1A1 ATP2A2 B2M BAIAP2 BAMBI BMP4 BMP5 BMP6 BMPR2 CACNA1A CACNA1B CACNA1C CALD1 CALM3 CAMK1 CAMK2A CAMK2B CAMK4 CAMKK2 CAPZB CARTPT CAV1 CCL19 CCL26 CCN2 CCND1 CCND2 CD14 CD4 CD47 CD74 CD81 CDC42 CDC42EP3 CDH1 CDH5 CDK2 CDKN1A CEBPB CHGB CHRM1 CHRM3 CHRM4 CHRNA6 CHRNB3 CLDN5 COL1A1 COL1A2 COL4A1 COL4A2 CP CSPG4 CTNNA2 CXCL12 CXCL14 CXCL8 CYBA CYFIP2 CYP11A1 CYP21A2 CYSLTR1 DAAM1 DAB1 DAB2 DCT DIAPH1 DNM1 DSP DSTN DUSP1 DUSP6 DYNC1I1 EDN1 EDNRA EFNB2 EGR1 EIF4A2 ENC1 EPAS1 EPHA4 EPHA5 EPHA6 EPHA7 ERBB2 F11R F13A1 F3 FBLN1 FBXW7 FHL2 FHL5 FKBP1A FLNA FN1 FOS FOSL2 FOXC1 FSHR FZD3 FZD6 GABBR2 GABRA1 GABRA2 GABRA3 GABRA4 GABRB1 GABRB2 GABRB3 GABRD GABRE GABRG1 GABRG2 GABRG3 GADD45B GADD45G GFAP GJA5 GJB2 GJB6 GNAI2 GNB5 GNG11 GNG2 GNG3 GNG4 GRIA1 GRIA2 GRIA3 GRIA4 GRIN2A GRIN2B GRM1 GRM5 GUCY1B1 H1-2 H1-3 H1-4 H1-5 H2AC16 H2BC14 H2BC9 H3-3B H4C4 HDAC7 HEY1 HLA-A HLA-B HLA-C HLA-DMA HLA-DPA1 HLA-DPB1 HLA-DRA HLA-E HRH2 HSPA5 HTR1A HTR2A ID1 ID2 ID3 IFNGR1 IGFBP3 IL12RB2 IL18 IL18R1 IL1R1 IL1RAP IL23A ITGA10 ITGA3 ITGA4 ITGA5 ITGB2 ITGB3 ITGB4 ITIH2 ITIH3 ITPR1 ITPR3 JAG1 JAK2 JAM2 JUN JUNB KCNJ3 KCNJ6 KCNMA1 KDR KIF17 KIT KLF4 KLRC3 L1CAM LAMB1 LAMC1 LEPR LGALS3 LIMK2 LOX LTF LY96 LYVE1 MAP2 MAP2K1 MAPK1 MAPK10 MAPK13 MARCKS MEF2C MEF2D MET MKNK1 MMP2 MPZL2 MSX2 MYC MYH10 MYH11 MYH9 MYL12B MYL6 MYL9 NAMPT NCOR2 NEFL NET1 NEUROD1 NGEF NME1 NOS1 NR2F2 NR4A1 NRCAM NRP1 NTRK3 ODC1 OSMR PAK1 PAK3 PAK5 PBX1 PCK1 PDE1A PDE1B PDE3A PDGFC PDGFD PDGFRA PDGFRB PECAM1 PFN1 PFN2 PGGT1B PGR PHKG1 PIK3R3 PIP5K1B PKM PLA2G4A PLAT PLAU PLCB1 PLCB4 PLCE1 PLN PLXNA2 PPP2CA PPP3CA PPP3CB PPP3R1 PRKAA2 PRKAB1 PRKAG2 PRKAR1A PRKAR1B PRKAR2B PRKCA PRKCB PRKCD PRKCG PRKG1 PROS1 PSMA1 PSMB2 PSMB9 PSMD13 PTGER4 PTGS2 PTK2B PTN PTPN5 PTPRE PTPRM PTPRR PYCARD PYGL RAB27A RAPGEF2 RCOR1 RELN RGS2 RHOB RND1 ROBO2 ROCK2 RRAS RTN4R S1PR3 SCG2 SCN1A SCN2A SCN3A SELP SERPINA1 SERPINA3 SERPIND1 SERPINE1 SERPINE2 SERPING1 SHC1 SIX1 SLC1A1 SLC1A2 SLC1A3 SLC6A11 SLCO1C1 SLCO2A1 SLIT2 SLIT3 SMAD3 SNAI2 SNAP25 SNCAIP SPTAN1 STAT4 STS SUMO1 TAGLN TCF7L2 TEK TFDP1 TGFBR2 TGFBR3 THBD THRB TIMP1 TNC TNFRSF11B TNFRSF1A TNFRSF1B TNNT2 TNR TOB1 TPM1 TSPAN2 TTR TUBA4A TUBB2A TUBB2B TUBB4B TUBB6 TYROBP UCHL1 VAMP2 VCAM1 VCAN VCL VEGFC VIM VWF WASF1 WIF1 WNK4 WNT16 WNT2 WWTR1 YBX3 YWHAB YWHAH YWHAZ ZIC1 ZIC2 ZYX

Column: pone.0102909.s006.xlsx-Cortex_DLB_UP-Unnamed_1
Caption: and topologically significant genes populating the key pathways can be found in Tables S5, **S6**  DEGs on Key Pathways. (XLSX)  Click here for additional data file
Genes (136): ACACA ACSL1 ACVR2B ADIPOR2 ADORA2A ANGPT2 APOC1 AR ARHGAP5 ATM BARD1 BCL2L11 BIN1 BRCA1 CAPN2 CCL2 CCNA2 CDK6 CGA CHUK CRTC2 CYP51A1 CYTH1 DDIT3 DFFA DLAT DNAJB1 DNAJB6 DNM2 DOCK1 EGF ELF2 ERBB3 ETV4 FANCL FASN FDFT1 FGF1 FGFR2 FNTA GAB1 GAB2 GCLM GRIN2C HIP1 HIP1R HLA-DRB1 HMBS HSPA1A HSPA1B HSPA1L HSPA2 HSPA4 ICOSLG INSR IRAK2 ITGA2 KEAP1 KPNA5 LAMB3 LDLR LIPE LPL MAG MAP3K11 MAP4K4 MAP4K5 MBP MCF2L MOG MST1 MTOR MYL5 MYO1E MYO5B NFATC2 NFATC3 NFKB1 NFKBIB NFYA NFYB NGFR NQO1 NR1H4 OLIG1 PDGFA PICALM PLA2G10 PLA2G4C PLA2G6 PLCG1 PLD1 PLIN3 POLA1 PPARA PPP1CC PPP2CB PPP2R3A PPP2R5A PREX1 PRKCQ PRKD1 PSAT1 PSEN1 PSMD4 PTGES3 PTPN11 RAB9A RABEP1 RALGDS RAP1A RAPGEF3 RAPGEF5 RASGRP3 RBL1 RELA RET RIPK1 SAR1B SCD SIRT1 SLC7A1 SLCO1A2 SOS2 SREBF1 SSB STIP1 TFAM TGFA TIAM1 TNFAIP6 TYK2 UGT8 VEGFA XPO1 YKT6

Column: pone.0102909.s009.xlsx-Striatum_PD_UP-Symbol
Caption: **Table S9**  Differentially changed protein lists for proteomics. (XLSX)  Click here for additional data file
Genes (316): A2M ABAT ACADVL ACO2 ACTG1 ACTN1 ADH5 AHCY AIFM1 AK1 AKR1B1 ALCAM ALDH2 ALDH6A1 ALDH9A1 ALDOA ALDOC AMPH ANK2 ANKIB1 ANXA5 ANXA6 ANXA7 AP2A1 AP2A2 APOE APOO APP ASAH1 ATP1A2 ATP1A3 ATP1B1 ATP2B1 ATP2B4 ATP5F1A ATP5F1B ATP5F1C ATP5PB ATP5PO ATP6V1A ATP6V1B2 ATP6V1C1 ATP6V1E1 ATP6V1H BCAN BCAS1 BGN BLVRB CA1 CA2 CACNA2D1 CADM2 CALB2 CALR CALU CAST CBR1 CBR3 CCDC88C CCNJL CCT6A CDH2 CEP290 CHL1 CISD1 CKB CKMT1A CLTC CLU CNDP2 CNTN1 COX4I1 COX5A CPNE5 CRMP1 CRYM CS CST3 CTNNA2 CTSD CYB5B DBN1 DCLK1 DCTN2 DDAH1 DDT DLG2 DLST DNM1L DPP6 DPYSL2 DPYSL5 DST EEF1A2 EIF4A2 EIF5 EIF5A EIF5AL1 ELMO1 ENO1 ENO2 EPB41L1 EPHX1 ERO1A ETFA FABP3 FAM162A FAM53B FH FKBP2 FLOT2 FXYD7 GCSH GDI1 GFAP GJA1 GLO1 GLOD4 GLUD1 GLUL GNAO1 GNPDA2 GOT1 GOT2 GPD2 GPI GPM6A GSN GSS GSTM2 GSTM3 GSTO1 H2AC1 H2BC14 H3-3A HACD3 HAGH HDHD2 HP HPCA HPCAL4 HPR HPRT1 HSP90AA1 HSP90AB1 HSP90B1 HSPA1B HSPA5 HSPA8 HSPA9 HSPB1 HSPD1 HSPH1 HYOU1 IAH1 IGH IGSF8 IMMT INA INF2 KCNAB2 KHDRBS1 L1CAM LAMP5 LDHA LETM1 LGALS1 LRG1 MACF1 MAP1B MAP2 MAP6 MC1R MDH1 MDH2 ME3 MFN1 MT-CO1 MT-CO2 MTCH2 MYL12B MYL6 NAP1L1 NAP1L4 NAPB NAXE NCAM1 NDRG2 NDUFAB1 NDUFS4 NEFH NEFL NEFM NEGR1 NFASC NIF3L1 NIPSNAP1 NIPSNAP3A NIPSNAP3B NPEPPS NPM1 OPA1 OPALIN OXR1 PAICS PAM PCMT1 PEBP1 PFDN2 PFN1 PFN2 PGK1 PGM1 PGRMC1 PHB1 PHB2 PHGDH PITHD1 PKM PLEC POLR3B PPIA PPP1R16A PPP2CA PPP3CA PPP3CB PPP3R1 PRDX2 PRDX3 PRDX6 PRELP PRXL2A PSAT1 PSIP1 PSMA2 PSMA3 PSMA5 PSMA6 PSMA8 PSMB2 PSMB3 PSMB7 PURA PYGB RAB11A RAB2A RAB3C RAB5B RAB5C RALA RAN RCN1 RPS25 RTN4 SAMM50 SCG3 SCN4B SCRN1 SDHA SDHB SFXN1 SH3BGRL3 SH3GLB2 SLC1A3 SLC25A4 SLC25A6 SLC3A2 SLC4A4 SLC6A17 SLF2 SNAP91 SOD2 SPARCL1 SPTAN1 SPTBN1 SRI ST13 STIP1 STOML2 SV2A SYN1 SYN2 SYT1 SYTL5 TAGLN3 TFG TKT TLN2 TMEM254 TMEM35A TMPRSS6 TNR TPD52L2 TPI1 TPPP TSN TTN TUBB1 TUBB3 TXNDC12 UCHL1 UFM1 UQCRC2 VAT1 VAT1L VCL VCP VCPIP1 VDAC2 VDAC3 VIM VWF WBP2 YWHAE YWHAZ ZC3H14

Column: pone.0102909.s009.xlsx-Striatum_PD_DOWN-Symbol
Caption: **Table S9**  Differentially changed protein lists for proteomics. (XLSX)  Click here for additional data file
Genes (14): ALB CD99 CHFR CNP GAP43 HAPLN2 HBA1 HBD MBP OMG RPS27A UBA52 UBB UBC

Column: pone.0102909.s009.xlsx-Cortex_PD_UP-Symbol
Caption: **Table S9**  Differentially changed protein lists for proteomics. (XLSX)  Click here for additional data file
Genes (372): AARS1 ABAT ACO2 ACTBL2 ACTC1 ACTG1 ACTN1 ACTN4 ACTR1A ACTR2 ADD1 ADD2 ADH5 AGT AHCY AK1 AK3 ALDH2 ALDH4A1 ALDH6A1 ALDH7A1 ALDOA ALDOC ANXA5 ANXA6 ANXA7 AP2A1 AP2A2 AP2B1 ARF3 ARHGDIA ARPC4 ATOX1 ATP1A1 ATP1A2 ATP1A3 ATP2A2 ATP2B1 ATP2B2 ATP2B3 ATP2B4 ATP5F1A ATP5F1B ATP5F1C ATP5PO ATP6V0A1 ATP6V1A ATP6V1B2 ATP6V1C1 ATP6V1D ATP6V1H BCAP29 BGN BIN1 CA2 CABIN1 CALR CAMK2A CAND1 CAP1 CAPZA2 CAST CBR1 CBR3 CC2D1B CCT2 CCT3 CCT5 CCT8 CDC37 CDC42 CEP170B CFL1 CFL2 CHP1 CKB CLTC CMPK1 CNDP2 CNRIP1 COTL1 COX5B COX7B COXFA4 CRABP1 CRMP1 CRYBG3 CS CSRP1 CTNNA2 CYB5R3 CYC1 CYP4F22 CYRIB DBN1 DCTN1 DDAH1 DDB1 DLAT DLD DMPK DNAH8 DNM1 DNM1L DPYSL2 DPYSL3 DPYSL4 DSP DST DTD1 DYNC1H1 DYNLL1 ECHS1 EEF1A2 EEF1G EEF2 EHD3 EIF4A2 ENO1 ENOPH1 EPB41L2 EPB41L3 EPHA10 ESD ETFA ETFB EZR FABP5 FBXO2 FCHSD1 FGB FGG FH FSCN1 GAPDH GDI1 GDI2 GEN1 GFAP GHITM GLOD4 GLUD1 GMFB GNAI1 GNAI2 GNAO1 GNAQ GNB1 GNPDA2 GPD1L GPD2 GPI GPX1 GRHPR GRIA2 GSN GSTM4 GSTP1 GYG1 H2AC1 H2AC7 H3-4 H3C15 H3C8 H4C9 HARS2 HDHD2 HIBADH HINT1 HK1 HMCN1 HNRNPK HSP90AA1 HSP90AB1 HSPA1B HSPA1L HSPA4 HSPA5 HSPA8 HSPA9 HSPB1 HSPD1 HSPH1 IAH1 IARS2 IDH2 IDH3A IDH3B IGSF8 IMMT IPO5 KALRN KLC1 KLHL9 KPNB1 LAMP2 LDHA LGALS1 LGALSL LHPP LMNA LMNB2 LRFN3 LRRK2 MACF1 MAP1LC3B MAPK1 MC1R MCAM MCF2 MDH1 MDH2 MTPN NAP1L1 NAP1L4 NAPA NAPB NCAN NCDN NDRG1 NDRG4 NDUFA12 NDUFA13 NDUFA6 NDUFB10 NDUFS1 NDUFS2 NDUFS3 NDUFS5 NDUFV1 NDUFV2 NECTIN1 NFASC NIPSNAP1 NIPSNAP2 NLRP8 NME1 NME1-NME2 NME2 NPEPPS NPHS1 NSF OPA1 OXR1 PADI2 PAFAH1B2 PAFAH1B3 PAK1 PARK7 PCMT1 PDCD6IP PDHA1 PDHB PDIA3 PDIA6 PDXP PEBP1 PEDS1 PFKM PFN1 PGAM1 PGD PGK1 PGM1 PGM2L1 PHGDH PKM PLEC PMP2 POLR3B PPIA PPIF PPP1CB PPP1R7 PPP2CB PPP2R1A PPP2R5A PPP3CA PPP3CB PRDX5 PRDX6 PRKAR2B PRXL2A PSAT1 PSMA2 PSMB1 PURA PYGB QDPR RAB11A RAB17 RAB1A RAB2A RAB3A RAB3C RAB5B RAB7A RAC1 RAN RAP1GDS1 RAP2A RELN RHOA RICTOR RPL12 RPLP0 RPS14 RTN1 SCRN1 SDHA SDHB SELENBP1 SFXN1 SH3BGRL2 SH3BGRL3 SH3GL3 SIRT2 SLC17A7 SLC25A11 SLC25A12 SLC25A22 SLC25A3 SLC3A2 SLC4A4 SLC6A17 SLC9B1 SPDYA SPTBN1 SPTBN2 SRI STARD9 STIP1 STXBP1 SULT4A1 SYN2 SYNGR3 SYNJ1 TALDO1 TF TLN1 TMEM254 TMOD2 TNR TOMM70 TPI1 TPM1 TPP1 TRIM66 TTLL3 TTYH1 TUBA1B TUBB2A TUBB3 TUBB4A TUBB4B UBA1 UBE2N UCHL1 UMODL1 UQCRC1 UQCRC2 UQCRFS1 VAPB VAT1L VCP YWHAB YWHAE YWHAG YWHAH YWHAQ YWHAZ ZNF267

Column: pone.0102909.s009.xlsx-Cortex_PD_DOWN-Symbol
Caption: **Table S9**  Differentially changed protein lists for proteomics. (XLSX)  Click here for additional data file
Genes (37): A2M APLP1 BIN1 CC2D1A CLIP2 CLTB CMPK1 COL1A2 CYCS EFHD2 ENPP6 FXYD6 LAMP1 MAP4 MAPT MARCKS MARCKSL1 MYADM NQO2 PAN3 PNP POLE2 PRDX4 PSIP1 RPS25 RPS27A RTN3 SNAP25 SOD2 SYT1 TAMALIN TPM1 UBA52 UBB UBC VAMP1 VAMP2
